Paper: PMC5540771
Gene lists read by software from the paper's tables and supplementary files (Rummagene). Names were converted to human gene symbols, whatever the organism studied; row order is not kept.

Column: NIHMS872883-supplement-5.xlsx-Sheet1-Supplemental_Table_1
Genes (10): ANXA9 BRD10 DAW1 KRTAP3-1 MRPS27 NDUFS3 RYR1 SAMD9 SPOCK1 ZNF418
